Paper: PMC6354658
Gene lists read by software from the paper's tables and supplementary files (Rummagene). Names were converted to human gene symbols, whatever the organism studied; row order is not kept.

Column: mmc1.docx-0-Symbol
Caption: Supplementary Figures (1-5) and Table 1
Genes (5): ARG1 ITGAM CD68 GAPDH HPRT1
